Paper: PMC5165660
Source: Rummagene, which extracts columns of genes from supplementary tables. Genes are given as human symbols even where the study used another organism, and not in the table's order.

Column: scd.2016.0099.nxml-Table-Unnamed_0
Caption: and SFRP-4 (Supplementary Fig. S6). Expression levels of these 20 genes were summarized in **Table 2**  The Value of ΔCt for Hepatocyte Lineage- and Signal- Related Gene Expression in Undifferentiated State of Each Human Pluripotent Stem Cell LinesGeneHepatocyte lineage-related geneCYP2E1HNF1AHNF1BHNF4AONECUT1PDX1Signal-related geneCSF2FASLGFGF-1*FGF-17FGF-7MSTNRHOU*TYMP*
Genes (63): SLCO4A1, GATA4, LST1, TAT, CYP2D6, CDKN1A, CEACAM1, HNF1A, TDO2, AFP, KRT8, ABCC3, APOA1, CYP2C19, PCK1, ADH1A, ALDH1A3, ABCB11, TGFBR2, ABCC2, MET, G6PC1, CYP7B1, CYP2E1, CYP2B6, CYP26B1, SULT2A1, TTR, KRT18, CYP3A4, POR, CEBPB, PROX1, UGT1A1, DPP4, ITGA6, CYP1A2, ASGR1, CYP3A7, CYP7A1, ABCD4, CTNNB1, CYP2C9, ABCC1, TF, CYP1A1, APOF, CYP3A5, GJA1, CPS1, CEBPA, ALB, CYP2C8, CYP27A1, ALDOB, ALDH8A1, CYP2S1, CYP2R1, ABCC6, C3, SERPINA1, GJB1, CYP4B1
